Gene lists read by software from the paper's tables and supplementary files (Rummagene). Names were converted to human gene symbols, whatever the organism studied; row order is not kept.

Genes (14): TP53, ATRX, MET, CTNNB1, PPM1D, CDKN2A, PTPN11, H3C2, TERT, PTEN, EGFR, PDGFRA, BRAF, GNA11
Column: diagnostics-15-03225.nxml-Table_2-Molecular

Paper: PMC12731863
